Paper: PMC12377730
Gene lists read by software from the paper's tables and supplementary files (Rummagene). Names were converted to human gene symbols, whatever the organism studied; row order is not kept.

Column: pnas.2501037122.sapp.pdf-1-Antibody
Genes (17): ITGAE, CD8A, CD14, IL2, CXCR3, FAS, CD4, CD28, ICOS, CX3CR1, CD69, TBX21, CCR7, CXCR5, TIGIT, KLRC1, CTLA4
